Paper: PMC8653573
Source: Rummagene, which extracts columns of genes from supplementary tables. Genes are given as human symbols even where the study used another organism, and not in the table's order.

Column: 12885_2021_9046_MOESM1_ESM.docx-0-Genes
Caption: discovered 33 pyroptosis genes from previous studies [29–33]. By taking the union, we obtained 5**1**  Additional file 1: Supplementary Table 1. pyroptosis-related gene
Genes (51): AIM2, BAK1, BAX, CASP1, CASP3, CASP4, CASP5, CASP6, CASP8, CASP9, CHMP2A, CHMP2B, CHMP3, CHMP4A, CHMP4B, CHMP4C, CHMP6, CHMP7, CYCS, ELANE, GPX4, GSDMA, GSDMB, GSDMC, GSDMD, GSDME, GZMB, HMGB1, IL18, IL1A, IL1B, IL6, IRF1, IRF2, NLRC4, NLRP1, NLRP2, NLRP3, NLRP6, NLRP7, NOD1, NOD2, PJVK, PLCG1, PRKACA, PYCARD, SCAF11, TIRAP, TNF, TP53, TP63
